Source: Rummagene, which extracts columns of genes from supplementary tables. Genes are given as human symbols even where the study used another organism, and not in the table's order.

Genes (76): LCP1, MYCL, FN1, XRCC2, ALK, FANCC, BCL6, KRAS, ACTG1, CDKN1A, MDM2, LRRC7, ELAC2, COPS2, SETD2, ROS1, CDA, ERCC5, FLT1, CYP1B1, CCND2, RSPO2, KEL, IGF1, EPHA3, ECT2L, HMCN1, ABL1, PDGFRA, TP53, H2AC16, BRSK1, MTHFR, DICER1, GPX1, NFKBIA, H3C7, EZR, ITGB3, IL6ST, PTPRD, TCF7L2, BRCA1, NTRK2, DNMT3B, GLB1L3, JAK1, ARID1B, CNOT4, HCN1, ASH1L, SOX2, TENT5C, AHNAK, DHX35, MUTYH, IDH2, LRTM3, CRKL, EPHA4, C8orf34, APOBEC3B, HSD3B1, GNAQ, AXL, FBXW7, RARA, FZD1, MAPK3, ABCA13, BAZ2B, CSNK1A1, POLD1, ETS1, CHD9, FCRL4
Column: 12890_2023_2354_MOESM1_ESM.xlsx-Sheet1-Supplementary_Table_1_Gene_list_of_the_1021-gene_panel
Caption: obtained from metastatic lesions and sequenced in the Geneplus-Beijing Institute (Beijing, China) using a **1**  Additional file 1: Table S1. Gene list of the 1021-gene panel

Genes (77): ELF1, BCL9, FNDC4, RAC1, ARID2, H3C8, SDC4, KMT2C, CDH11, CSF1R, IGF2, HNF1B, AKAP9, GLI1, KIF5B, FGF19, DOCK2, MTRR, ARAP3, FGF10, ERG, HDAC4, CDKN1B, H2AC17, ETV1, LRRK2, B2M, CPS1, EPHA7, BCL2L11, ACVR1B, LRP1B, ITK, ASMTL, IMPG1, DHX9, NKX2-1, EED, CCNA1, BRCA2, HSP90AA1, IFNG, MCC, MDM4, RB1, BBC3, SF3B1, FANCD2, GNAS, POLE, LEF1, ZMAT3, EPHA5, NTRK3, FLT3, NCOA4, FGFR1, BRINP3, GRB7, CACNA1E, CNTN1, ABCB1, MYC, CCND3, BRWD1, MLLT3, DNMT3A, G3BP1, CSNK1G3, SOX9, PDGFRB, CYP2A13, CHFR, RPTOR, ACTG2, TSC1, JAK2
Column: 12890_2023_2354_MOESM1_ESM.xlsx-Sheet1-Unnamed_1
Caption: obtained from metastatic lesions and sequenced in the Geneplus-Beijing Institute (Beijing, China) using a **1**  Additional file 1: Table S1. Gene list of the 1021-gene panel

Genes (75): MED12, DOT1L, BTLA, CHI3L1, MMP11, FGF3, RBM10, ASPM, BCORL1, ITSN1, ETV5, JAK3, LGALS8, BRD4, FGF12, FGFR2, ASXL1, DIAPH1, ALB, MAF, CNTN5, SLX4, SLC34A2, NOTCH1, GLI2, CYP2C8, MUC5B, ABCC1, GRIN2A, EEF1A1, HSP90AB1, NOTCH2, CCNB3, BAP1, RUNX1, TET2, EPHB2, LYN, BRAF, ERRFI1, G3BP2, HNRNPDL, FOXA2, CADM2, POT1, EPHB1, MPL, ING1, CTLA4, TSC2, RAD50, AKT1, CCNE1, FAP, SPOP, H3C10, MYCL, FANCE, ARFGEF1, PALB2, CDKN2A, GSK3B, PDK1, DOCK7, IFNGR1, FLT4, MCM3, IGF2R, ACVR2A, KLF4, BBS9, HDAC9, CTCF, ELF3, CDH18
Column: 12890_2023_2354_MOESM1_ESM.xlsx-Sheet1-Unnamed_2
Caption: obtained from metastatic lesions and sequenced in the Geneplus-Beijing Institute (Beijing, China) using a **1**  Additional file 1: Table S1. Gene list of the 1021-gene panel

Genes (77): RAD51, BUB1, CDH23, MYCN, PIK3CA, IGF1R, GLI3, INHBA, CDKN2B, MEF2B, PRKN, MAP2K1, SRC, MMP2, LZTS1, MYH11, HECW1, ABCC11, TGFBR2, HSPA8, AMOT, EPHB6, CRLF2, FOXO1, BCR, SMAD2, CYP2D6, BRCA1, CTNNA2, JARID2, TERT, FGF4, CCT3, FOXA1, FGFR3, EPHB4, TSHR, DPYD, LIFR, NOTCH2, KLHL6, RECQL, CTNNA1, CNTNAP1, ASTN1, CALR, ATM, GRM3, PPP2R1A, FGF14, H3C11, MRE11, DIS3L2, MDC1, GSTM5, H2BC5, FASLG, AKT2, NTRK1, CHN1, SDHA, ETV6, ARFGEF2, ELMO1, BARD1, FANCF, HOXA11, ESR1, EGFL7, IGLL5, JUN, GAB2, BCAS1, EGFR, CD274, ACVRL1, BRIP1
Column: 12890_2023_2354_MOESM1_ESM.xlsx-Sheet1-Unnamed_3
Caption: obtained from metastatic lesions and sequenced in the Geneplus-Beijing Institute (Beijing, China) using a **1**  Additional file 1: Table S1. Gene list of the 1021-gene panel

Genes (77): CDKN2C, EWSR1, CCT5, DRGX, IKBKE, IKZF2, GSTP1, RECQL4, MACF1, ANGPT1, EGR3, CYP3A4, FANCG, BCL10, MECOM, MS4A1, INPP4A, NOTCH3, ADAM29, BRD4, BCL2, CIITA, CRNKL1, SDHAF2, RAD51B, CDC73, MEN1, PIK3CB, ERBB2, KLK1, EIF1AX, CDK13, H4C9, MYD88, EPOR, GMPS, H2BC11, BTK, HOXA13, KALRN, CTNNB1, CNTNAP5, CTNND1, DLC1, MYH14, ATR, KDM5A, ADGRL2, GABRA6, NTRK2, FAT3, MN1, ABCC2, FOXO3, TFE3, FOXL2, PARP1, STAG2, ELN, ASXL2, PRDM1, BIRC3, TMEM127, FGFR1, KNSTRN, KIF5B, EXT1, SMAD3, CAMTA1, FGF23, HDAC1, AKT3, MAP2K2, HEY1, U2AF1, ARHGAP29, HSPD1
Column: 12890_2023_2354_MOESM1_ESM.xlsx-Sheet1-Unnamed_4
Caption: obtained from metastatic lesions and sequenced in the Geneplus-Beijing Institute (Beijing, China) using a **1**  Additional file 1: Table S1. Gene list of the 1021-gene panel

Genes (76): BMPR2, MSH2, SDHB, CUL3, KDM5C, CYP3A5, BCL11A, NBN, ALK, GATA1, VEGFA, HOXA3, H3-4, MET, CCT6B, GNA13, CASP1, HGF, CUX1, HSPH1, NPM1, ERBB3, H2BC12, DMD, EPPK1, NTRK3, TMPRSS2, CEBPA, LPP, IKZF3, INPPL1, PIK3CG, EMSY, RET, CRTC1, EIF2AK3, MAD1L1, FOXQ1, ANK3, KRTAP5-5, FAT4, CARD11, PAX5, BCL2L1, RAD51C, NUTM1, EXT2, FGFR2, EME2, ATIC, COL1A1, H1-2, GUSB, ARHGAP35, ABCG2, MAP2K4, CHD1, CDH1, DTX1, PRKAR1A, ADAMTS5, MEF2C, FGF6, FANCL, IKZF1, CLDN18, FOXP1, MYH9, CD74, ATRX, EZR, SMAD4, STAT3, MNDA, KIT, KAT6A
Column: 12890_2023_2354_MOESM1_ESM.xlsx-Sheet1-Unnamed_5
Caption: obtained from metastatic lesions and sequenced in the Geneplus-Beijing Institute (Beijing, China) using a **1**  Additional file 1: Table S1. Gene list of the 1021-gene panel

Genes (76): FGFR3, HOXA9, ATP11B, BCOR, STK11, APC, CASP8, GATA2, HNF1A, H3-3A, CDK12, MYO3A, MSH3, NCOR1, DCC, MAGI2, IL7R, PBRM1, RHOA, CILK1, INSR, ARID4B, CSF1, TPM3, AURKA, HLA-A, IL10, H1-3, BNC2, COL26A1, FCGR1A, RAD51D, DUSP22, TNFAIP3, PIK3R1, CYLD, NRAS, EGFR, F8, PTCH1, FRMPD4, ADCY1, SDHC, LRP2, MAP3K1, SMARCA4, FLG, KDM6A, C1QA, BCL11B, EP300, CD22, EZH2, PDGFRA, CHD1L, MITF, MNX1, FANCM, ANKRD11, CXCR4, COL2A1, FUBP1, GNG2, DNAH6, MGA, VHL, KAT6B, CASQ2, ERBB4, EPS15, ABL2, L3MBTL1, MAML2, AGO3, CHEK1, CLP1
Column: 12890_2023_2354_MOESM1_ESM.xlsx-Sheet1-Unnamed_6
Caption: obtained from metastatic lesions and sequenced in the Geneplus-Beijing Institute (Beijing, China) using a **1**  Additional file 1: Table S1. Gene list of the 1021-gene panel

Genes (76): BLM, ATP12A, GPC3, CHD4, MAPK1, RAF1, RICTOR, FGFR4, FCGR2A, DAXX, PTCH2, EML4, CBFB, CHEK2, LRP4, HLA-B, PMS2, PCK1, AURKB, PIK3R2, LAMA2, ERCC1, ARID5B, C1S, CD33, SUFU, ERBIN, MAML2, KCNJ5, KDR, GFRAL, ICOSLG, BPTF, NSD1, CSF3R, FLI1, SDHD, CBLB, CLSPN, ANKRD30A, DNAJB1, MYOD1, DYSF, FUS, H3-3B, CYBA, SMARCB1, MET, MSH4, COL5A1, FAM131B, CDK4, NF1, RAD52, AFF1, H3C2, EPAS1, HOXC13, BCL2A1, TNFRSF14, EIF3A, IL1RAPL1, GALNT12, AR, MSH6, INPP4B, IRF4, DDX3X, ACACA, H1-4, HOXB13, MIB1, AMER1, FAS, WRN, MLH1
Column: 12890_2023_2354_MOESM1_ESM.xlsx-Sheet1-Unnamed_7
Caption: obtained from metastatic lesions and sequenced in the Geneplus-Beijing Institute (Beijing, China) using a **1**  Additional file 1: Table S1. Gene list of the 1021-gene panel

Genes (76): SYK, CSMD1, PMS1, WT1, BMPR1A, MSH2, NTHL1, KEAP1, EPC1, ERCC2, SMO, IRF6, MIOS, FLNC, E2F3, LATS1, CD5L, NF2, FXR1, H3-5, ABRAXAS1, EPCAM, H2AC6, CDK6, CBL, FAM135B, CLTC, CYP19A1, MLH3, BCL2L11, H3C3, AFF2, PDCD1, RAD54L, MAML3, EIF4A2, CIC, ERCC3, HOXD11, HRAS, COL5A2, IRF2, ARNT, TOP1, MST1R, ID3, BRD2, MAX, ARAF, ANKRD30B, DDX5, KCNQ2, GIGYF1, GATA3, FH, IL21R, C3orf70, PTEN, FCGR2B, CHD6, ATP1A1, ADGRA2, SERPINB3, LRP5, ERG, RINT1, AXIN1, HLA-C, ACIN1, CBR1, DDR1, MSN, RET, DNM2, FAT1, NAP1L1
Column: 12890_2023_2354_MOESM1_ESM.xlsx-Sheet1-Unnamed_8
Caption: obtained from metastatic lesions and sequenced in the Geneplus-Beijing Institute (Beijing, China) using a **1**  Additional file 1: Table S1. Gene list of the 1021-gene panel

Genes (74): CD74, GNA11, MSR1, CBR3, MAP3K13, LSMEM1, FANCA, FLCN, MRTFA, CSMD3, GKN2, MYC, COL5A3, CDK8, FMN2, NTRK1, AXIN2, ESR2, RNF43, DEK, ATP2B3, RAF1, KIT, IFITM3, IRS2, CREBBP, FYN, FCGR3A, LRP6, ASCL4, MCL1, PTPN11, XPO1, SERPINB4, KDM2B, TOP2A, BCL3, NFE2L2, ARID1A, CHD8, CYP1A1, CNOT3, SOCS1, IRS1, ACTB, BRAF, EPHA2, MTOR, ROS1, DNMT1, EIF4G3, PMS2, TBX3, GPS2, NAV3, HOXD13, LATS2, HCLS1, EPHA1, CCND1, DDR2, KMT2A, H3C4, FAT2, BRD3, IDH1, HLF, APEX1, ETV6, IL6, ERCC4, EBF1, PDCD1LG2, AFF3
Column: 12890_2023_2354_MOESM1_ESM.xlsx-Sheet1-Unnamed_9
Caption: obtained from metastatic lesions and sequenced in the Geneplus-Beijing Institute (Beijing, China) using a **1**  Additional file 1: Table S1. Gene list of the 1021-gene panel

Paper: PMC9906959
